Paper: PMC3685400
Gene lists read by software from the paper's tables and supplementary files (Rummagene). Names were converted to human gene symbols, whatever the organism studied; row order is not kept.

Column: ijgm-6-479.nxml--Unnamed_0
Caption: cecum measures belonging to the large intestine, where the correlation values were not significant (**Table 4**)  Pearson correlation comparing control (C; n = 12) and hypercaloric (H; n = 12) groups for cecum variablesC1Pearson correlationP-valueC2C3C4C5C6
Genes (5): C2, C3, C4A, C5, C6
